Paper: PMC12674237
Gene lists read by software from the paper's tables and supplementary files (Rummagene). Names were converted to human gene symbols, whatever the organism studied; row order is not kept.

Column: INNM_A_2572991_SM9386.xlsx-Sheet1-Target_Gene
Genes (9): CXCL10 CXCL9 IL10 IL1B IL6 ISG15 MMP1 MT-CO2 STAT1

Column: INNM_A_2572991_SM9385.xlsx-PgELN_compensated_genes-Ensembl_id
Genes (554): AAMDC ABCA2 ABCA3 ABCB1 ABCC9 ABRA ACADM ACHE ACOT13 ACSM3 ACTA1 ACTC1 ACTL10 ADAM19 ADAMTS1 ADGRF4 ADGRG4 ADORA1 AGTR1 AK7 AKR1B1 ALPK3 AMOT AMPD1 AMY1C ANK3 ANKLE1 ANO5 ANTXR2 APCDD1 APOBEC3A AQP1 AR ARHGAP6 ARHGEF10L ARHGEF19 ARPIN ASPA ATG9B ATP10A ATP1A2 ATP1B2 ATP5MC1 BATF2 BCAS1 BCAS3 BCL2L15 BEGAIN BHLHA15 BHMT2 BLNK BMF BNC2 BST2 BTD BTNL8 C10orf53 C10orf71 C1R C1S C1orf74 C20orf144 C3orf22 C3orf52 CACNA1D CACNA1G CACNA1S CACNA2D1 CACNG6 CADM1 CADPS CALCR CALML3 CAMK2A CAMK2B CARD14 CCDC136 CCDC141 CCDC194 CCDC27 CCDC62 CCDC68 CCDC71L CCN1 CCNG1 CD27 CD274 CD3D CDH18 CDH23 CDH7 CELF2 CELF3 CERS4 CHST7 CIB2 CKMT2 CLCN4 CLDN4 CLIC5 CMPK2 CNGB1 CNKSR2 CNTN2 CNTNAP5 COCH COL15A1 COL1A1 COL25A1 COL3A1 COL4A5 COLEC12 COLQ COQ10A COX7A1 CP CPAMD8 CPE CPN2 CPT1C CRNN CRYAB CSMD2 CSRNP3 CXCL1 CXCL10 CXCL12 CXCL8 CXCL9 CXorf65 CYGB CYP1A1 CYP3A5 DAPK2 DCAF8L2 DCN DDX60 DDX60L DENND2A DENND2C DLEC1 DLG2 DLGAP5 DMD DNAH10 DNAH5 DNAH7 DNAJB7 DNMT3A DOCK2 DPF2 DTNA DTX3L DUSP6 EGFL6 EIF2AK2 EIF2S3B EIF4E3 ELF5 ELK3 EN1 ENHO ENPP2 ENTPD3 EPHA2 EPHA6 EPSTI1 ERBB4 ESM1 ESRRG ETFB EXOC3L4 FAM161B FAM3C FAS FBLN2 FBXO6 FDCSP FFAR1 FGF10 FGFR1 FGFR3 FHL1 FILIP1 FILIP1L FMC1 FMN2 FN1 FNDC5 FOXO4 FOXP2 FPR3 FRY FSIP2 FUT2 FZD9 GABBR2 GABRB3 GABRR2 GAL3ST1 GBP1 GBP5 GDF15 GDF9 GDPD5 GIMAP8 GLIPR1L1 GNAO1 GOLGA6L2 GOLM1 GOLM2 GPR158 GPX3 GRIK2 GRIK3 GRIP2 H4C11 HELZ2 HEPHL1 HERC6 HJV HMOX1 HSD17B8 HSPB8 HTR1A ICAM1 IDH2 IDO1 IFI27 IFI44 IFI44L IFIH1 IFIT1 IFIT2 IFIT3 IFIT5 IFT172 IGFBP5 IL15RA IL16 IL1R2 IL32 IL7R IPO13 IRF7 IRF9 ISG15 ISG20 ITGA2 ITGA5 ITGB3 ITGB8 ITPR1 JAKMIP3 KCNC1 KCNC4 KCNH5 KCNMA1 KCTD8 KDM8 KIF24 KIF5C KIR2DL4 KLF1 KLHDC2 KLHL40 KLHL41 KLK6 KNG1 KRT18 KRT6B KRT8 KRT81 KY LAMP3 LAT2 LAX1 LDLRAD2 LFNG LGALS1 LIF LIMCH1 LIPG LMOD3 LOC728743 LPAR3 LSAMP LURAP1L MAF MAGI3 MALL MAP1A MAP2K3 MAP2K6 MAP3K15 MAP4K2 MARCHF1 MARCHF10 ME3 MEGF11 MEGF8 MEIOSIN MGAT4C MGLL MINDY1 MISP3 MLLT3 MLPH MOGAT2 MPC1 MPDZ MPZ MTCL3 MX2 MYADM MYBPC2 MYH10 MYH15 MYH2 MYH7 MYL1 MYLIP MYO3A MYOM1 MYOM2 MYOT MYPN MYT1L NAA80 NAP1L2 NCAM1 NDRG2 NEFH NHSL2 NLRC5 NMUR1 NOBOX NOTO NOVA1 NOX4 NREP NRK NRXN2 NT5E NTRK3 NUDT4B OAS2 OAS3 OASL OBSCN OPRK1 OR5AN1 OTX2 PALD1 PALMD PAPLN PARM1 PARP12 PARVB PASD1 PCDH19 PCDHGB1 PDE4D PDE6C PDK4 PDLIM3 PDZRN4 PECAM1 PEG3 PENK PGCKA1 PHACTR1 PHKB PHOSPHO1 PHYH PI3 PIEZO2 PKHD1 PLA2G4D PLA2R1 PLCB1 PLCB4 PLCL1 PLEKHG7 PLPP7 PLSCR1 PLXND1 PODN POPDC1 PPARG PPFIBP2 PPM1L PPP1R1A PPP1R1B PPP1R36 PPP1R3C PPP1R9A PRDM1 PRELID2 PRKCA PRKG1 PROC PRR36 PRUNE2 PSMC3 RAB27B RAI2 RAP1GAP RAPGEFL1 RASSF3 RASSF4 RCAN2 REC8 REEP1 RETREG1 RGCC RGS4 RGS6 RIGI RIMBP2 RNASET2 RNF128 RNF168 ROBO3 RPH3A RPS6KA2 RSAD2 RTL4 RTN2 RUNX1T1 SAMD9 SAR1B SATB1 SBF2 SCARA5 SEC61G SEMA3B SEMA7A SEPTIN3 SERPINB2 SERPINB7 SERPINE1 SERPING1 SHROOM2 SHROOM4 SIRPB1 SLC15A3 SLC16A12 SLC20A2 SLC26A8 SLC2A12 SLC4A4 SLC6A17 SLC8A1 SMARCA2 SMARCD3 SMN1 SMOC2 SNTA1 SOBP SOD2 SORBS1 SORL1 SOX6 SPARC SPEG SPN SRL STAB1 STARD8 STAT1 STOX2 STRIP2 SYNC SYNE1 SYNM SYNPO SYNPO2 SYNPO2L SYNPR SYPL2 SYT14 TAFA5 TAP1 TAP2 TBX15 TCN2 TEF TENM4 TGFBR3 THBS1 TIPE1 TLCD3B TLN2 TLR10 TM2D2 TMEM140 TMEM255B TMSB10 TNFSF14 TNNC1 TNNI3 TNNT1 TNRC6C TPPP3 TRIM63 TRIM9 TRPC5 TSPAN9 TTC7B TTLL3 TTLL6 TTLL7 TUBA3C TULP1 TXLNB UBAP1L UBASH3B UBD UBR3 UBXN11 UCHL1 UCP1 UGT1A6 UNC80 UROS USP13 USP18 USP43 USP9Y VASH1 VEGFC WARS1 XAF1 XKR4 YPEL2 ZBED11 ZBP1 ZBTB18 ZBTB7C ZC3HAV1 ZDHHC11 ZNF114 ZNF429 ZNF521 ZNF541 ZNF589 ZNF681 ZNF684 ZNF71 ZNF8 ZNF92 ZSWIM4 ZSWIM5

Column: INNM_A_2572991_SM9385.xlsx-PgELN_compensated_genes-gene_name
Genes (555): AAMDC ABCA2 ABCA3 ABCB1 ABCC9 ABRA ACADM ACHE ACOT13 ACSM3 ACTA1 ACTC1 ACTL10 ADAM19 ADAMTS1 ADGRF4 ADGRG4 ADORA1 AGTR1 AK7 AKR1B1 ALPK3 AMOT AMPD1 AMY1C ANK3 ANKLE1 ANO5 ANTXR2 APCDD1 APOBEC3A AQP1 AR ARHGAP6 ARHGEF10L ARHGEF19 ARPIN ASPA ATG9B ATP10A ATP1A2 ATP1B2 ATP5MC1 BATF2 BCAS1 BCAS3 BCL2L15 BEGAIN BHLHA15 BHMT2 BLNK BMF BNC2 BST2 BTD BTNL8 C10orf53 C10orf71 C1R C1S C1orf74 C20orf144 C3orf22 C3orf52 CACNA1D CACNA1G CACNA1S CACNA2D1 CACNG6 CADM1 CADPS CALCR CALML3 CAMK2A CAMK2B CARD14 CCDC136 CCDC141 CCDC194 CCDC27 CCDC62 CCDC68 CCDC71L CCN1 CCNG1 CD27 CD274 CD3D CDH18 CDH23 CDH7 CELF2 CELF3 CERS4 CHST7 CIB2 CKMT2 CLCN4 CLDN4 CLIC5 CMPK2 CNGB1 CNKSR2 CNTN2 CNTNAP5 COCH COL15A1 COL1A1 COL25A1 COL3A1 COL4A5 COLEC12 COLQ COQ10A COX7A1 CP CPAMD8 CPE CPN2 CPT1C CRNN CRYAB CSMD2 CSRNP3 CXCL1 CXCL10 CXCL12 CXCL8 CXCL9 CXorf65 CYGB CYP1A1 CYP3A5 DAPK2 DCAF8L2 DCN DDX60 DDX60L DENND2A DENND2C DLEC1 DLG2 DLGAP5 DMD DNAH10 DNAH5 DNAH7 DNAJB7 DNMT3A DOCK2 DPF2 DTNA DTX3L DUSP6 EGFL6 EIF2AK2 EIF2S3B EIF4E3 ELF5 ELK3 EN1 ENHO ENPP2 ENTPD3 EPHA2 EPHA6 EPSTI1 ERBB4 ESM1 ESRRG ETFB EXOC3L4 FAM161B FAM3C FAS FBLN2 FBXO6 FDCSP FFAR1 FGF10 FGFR1 FGFR3 FHL1 FILIP1 FILIP1L FMC1 FMN2 FN1 FNDC5 FOXO4 FOXP2 FPR3 FRY FSIP2 FUT2 FZD9 GABBR2 GABRB3 GABRR2 GAL3ST1 GBP1 GBP5 GDF15 GDF9 GDPD5 GIMAP8 GLIPR1L1 GNAO1 GOLGA6L2 GOLM1 GOLM2 GPR158 GPX3 GRIK2 GRIK3 GRIP2 H4C11 HELZ2 HEPHL1 HERC6 HJV HMOX1 HSD17B8 HSPB8 HTR1A ICAM1 IDH2 IDO1 IFI27 IFI44 IFI44L IFIH1 IFIT1 IFIT2 IFIT3 IFIT5 IFT172 IGFBP5 IL15RA IL16 IL1R2 IL32 IL7R IPO13 IRF7 IRF9 ISG15 ISG20 ITGA2 ITGA5 ITGB3 ITGB8 ITPR1 JAKMIP3 KCNC1 KCNC4 KCNH5 KCNMA1 KCTD8 KDM8 KIF24 KIF5C KIR2DL4 KLF1 KLHDC2 KLHL40 KLHL41 KLK6 KNG1 KRT18 KRT6B KRT8 KRT81 KY LAMP3 LAT2 LAX1 LDLRAD2 LFNG LGALS1 LIF LIMCH1 LIPG LMOD3 LOC728743 LPAR3 LSAMP LURAP1L MAF MAGI3 MALL MAP1A MAP2K3 MAP2K6 MAP3K15 MAP4K2 MARCHF1 MARCHF10 ME3 MEGF11 MEGF8 MEIOSIN MGAT4C MGLL MINDY1 MISP3 MLLT3 MLPH MOGAT2 MPC1 MPDZ MPZ MTCL3 MX2 MYADM MYBPC2 MYH10 MYH15 MYH2 MYH7 MYL1 MYLIP MYO3A MYOM1 MYOM2 MYOT MYPN MYT1L NAA80 NAP1L2 NCAM1 NDRG2 NEFH NHSL2 NLRC5 NMUR1 NOBOX NOTO NOVA1 NOX4 NREP NRK NRXN2 NT5E NTRK3 NUDT4B OAS2 OAS3 OASL OBSCN OPRK1 OR5AN1 OTX2 PALD1 PALMD PAPLN PARM1 PARP12 PARVB PASD1 PCDH19 PCDHGB1 PDE4D PDE6C PDK4 PDLIM3 PDZRN4 PECAM1 PEG3 PENK PGCKA1 PHACTR1 PHKB PHOSPHO1 PHYH PI3 PIEZO2 PKHD1 PLA2G4D PLA2R1 PLCB1 PLCB4 PLCL1 PLEKHG7 PLPP7 PLSCR1 PLXND1 PODN POPDC1 PPARG PPFIBP2 PPM1L PPP1R1A PPP1R1B PPP1R36 PPP1R3C PPP1R9A PRDM1 PRELID2 PRKCA PRKG1 PROC PRR36 PRUNE2 PSMC3 RAB27B RAI2 RAP1GAP RAPGEFL1 RASSF3 RASSF4 RCAN2 REC8 REEP1 RETREG1 RGCC RGS4 RGS6 RIGI RIMBP2 RNASET2 RNF128 RNF168 ROBO3 RPH3A RPS6KA2 RSAD2 RTL4 RTN2 RUNX1T1 SAMD9 SAR1B SATB1 SBF2 SCARA5 SEC61G SEMA3B SEMA7A SEPTIN3 SERPINB2 SERPINB7 SERPINE1 SERPING1 SHROOM2 SHROOM4 SIRPB1 SLC15A3 SLC16A12 SLC20A2 SLC26A8 SLC2A12 SLC4A4 SLC6A17 SLC8A1 SMARCA2 SMARCD3 SMN1 SMOC2 SNTA1 SOBP SOD2 SORBS1 SORL1 SOX6 SPARC SPEG SPN SRL STAB1 STARD8 STAT1 STOX2 STRIP2 SYNC SYNE1 SYNM SYNPO SYNPO2 SYNPO2L SYNPR SYPL2 SYT14 TAFA5 TAP1 TAP2 TBX15 TCN2 TEF TENM4 TGFBR3 THBS1 TIPE1 TLCD3B TLN2 TLR10 TM2D2 TMEM140 TMEM255B TMSB10 TNFSF14 TNNC1 TNNI3 TNNT1 TNRC6C TPPP3 TRIM63 TRIM9 TRPC5 TSPAN9 TTC7B TTLL3 TTLL6 TTLL7 TUBA3C TULP1 TXLNB UBAP1L UBASH3B UBD UBR3 UBXN11 UCHL1 UCP1 UGT1A6 UNC80 UROS USP13 USP18 USP43 USP9Y VASH1 VEGFC WARS1 XAF1 XKR4 YPEL2 ZBED11 ZBP1 ZBTB18 ZBTB7C ZC3HAV1 ZDHHC11 ZNF114 ZNF117 ZNF429 ZNF521 ZNF541 ZNF589 ZNF681 ZNF684 ZNF71 ZNF8 ZNF92 ZSWIM4 ZSWIM5

Column: INNM_A_2572991_SM9384.docx-3-Gene_name
Genes (9): CXCL10 CXCL9 GAPDH IL10 IL6 ISG15 MMP1 MT-CO2 STAT1
